Paper: PMC4878807
Source: Rummagene, which extracts columns of genes from supplementary tables. Genes are given as human symbols even where the study used another organism, and not in the table's order.

Column: pone.0156270.s002.xlsx-CF-Node; pone.0156270.s002.xlsx-CF-Node_1; pone.0156270.s002.xlsx-CRC-Node; pone.0156270.s002.xlsx-CRC-Node_1; pone.0156270.s005.xlsx-TIC-Node; and 3 more
Caption: industrial sector’s flow betweenness in ISTN-CHN models was calculated, and the results are in **S2 File**  Rank of Flow Betweenness and Random Walk Centrality.(XLSX)  Click here for additional data file
Genes (19): HTR1E, RPS20, RPS29, RPS15, FAU, RPS26, RPS18, RPS23, RPS19, PSMD1, RPS27, RPS28, RPS5, RPS24, RPS25, RPS16, RPS21, RPS17, RPS13
